Gene lists read by software from the paper's tables and supplementary files (Rummagene). Names were converted to human gene symbols, whatever the organism studied; row order is not kept.

Genes (5): UCK2 GPI SLC7A7 DKK1 BSG
Column: 40064_2016_Article_2073.nxml--Interpolation_model
Caption: To understand the character of the datasets, observed values of 30 observation wells for 20**1**  Parameters using in the interpolation modelIDWGPILPITSPLINEOKSKUK

Paper: PMC4828368
